Gene lists read by software from the paper's tables and supplementary files (Rummagene). Names were converted to human gene symbols, whatever the organism studied; row order is not kept.

Genes (11): TLR4 MMP9 YY1 COL1A1 MMP1 CD40 COL3A1 TWIST1 TRAF6 MMP3 MMP8
Column: v1.xml-Table_1-Gene_name

Genes (8): YY1 TWIST1 MMP1 MMP9 TRAF6 TLR4 CD40 MMP8
Column: v1.xml-Table_2-Antibody

Paper: PMC13527779
